Paper: PMC9636829
Gene lists read by software from the paper's tables and supplementary files (Rummagene). Names were converted to human gene symbols, whatever the organism studied; row order is not kept.

Column: 12987_2022_377_MOESM2_ESM.xlsx-3D_vs_2D_DEGs-3D_enriched
Caption: were evaluated by comparison of bulk RNA sequencing of iBMECs in 3D microvessels and **2**  Additional file 2. Summary of bulk RNA-sequencing data
Genes (450): ABCB6 ABHD4 ACSL5 ACTA1 ACTBL2 ACTC1 ADAM19 ADAMTS12 ADAMTS14 ADAMTS9 ADAMTSL3 ADCYAP1 ADGRL4 AEN AFF3 AHNAK AHNAK2 AK4 AKR1C3 ALDH1L2 ALPK3 ALPP ANKRD1 ANKRD53 ANOS1 ANXA8 ANXA8L1 APOBEC3B ARAP3 AREG ARHGAP40 ARHGDIB ARHGEF28 ARPC3 ASB2 ASNS ATF3 ATL1 ATP1B1 BAG2 BBS9 BCAN BEAN1 BIRC3 BMAL2 BST1 BTBD19 C12orf75 C1QTNF6 C1orf116 C3 C4BPB C6orf15 CALCR CARD11 CASP8 CAV1 CAVIN1 CAVIN3 CBR3 CCDC141 CCN1 CCNYL1 CD44 CD70 CD9 CDC123 CDCP1 CDH20 CDKN1A CDKN2A CDKN2B CEACAM1 CFLAR CFTR CHAC1 CHPF CIDEA CITED4 CLCF1 CLDN10 CLDN11 CLIC1 CLIP4 CLTB CNN1 COTL1 COXFA4L3 CPA4 CPXM2 CREB3L1 CRIPTO CRMP1 CX3CL1 CXCL16 CXorf49B CYB5R1 CYGB CYP1A1 CYP1B1 DAPP1 DDAH1 DDIT4 DDX60L DENND2C DIAPH1 DOCK5 DPYSL3 DUSP1 DUSP10 DUSP4 DYNLT3 DYNLT4 EAPP ECM1 EDA2R EDN1 EGLN1 EHF EMP1 EMP3 EPHB1 EPHX4 ERAP2 ERICH5 ERRFI1 ESAM F2RL1 F2RL2 F3 FAS FBXO32 FCMR FECH FHL1 FHL2 FLI1 FLNB FLNC FOS FOSL1 FOSL2 FRK FUCA2 FXYD5 G0S2 GAL GARIN1B GARS1 GBP3 GCLM GCSAM GDPD5 GJB3 GLIPR1 GLIPR2 GLIS3 GLRX GNG11 GNS GPAT3 GPAT4 GPCPD1 GPR132 GPR87 HBEGF HCLS1 HEG1 HLA-B HTATIP2 ICAM1 IDS IER5 IFFO2 IFNGR1 IGFBP4 IL15RA IL20RB IL23A IL32 IL6R INHBA INSYN2A IQGAP1 IRF1 IRF4 ISG20 ITGA2 ITGA5 ITGB6 ITGBL1 ITPRID2 ITPRIPL2 IVL KISS1 KLF6 KLF7 KRT7 KRT81 KRTAP2-3 KRTAP2-4 L1CAM LACC1 LAMC2 LCTL LGALS1 LIF LIFR LIMA1 LMCD1 LMNA LOXL2 LRATD1 LRATD2 LRRN4 LTB LTBP2 LTBR MAMLD1 MAP1B MAPK11 MARCHF4 MARVELD1 MBOAT1 MCAM MCU MDM2 ME1 ME3 MED8 MEF2C METTL1 MFAP5 MGAT5B MGLL MGST2 MICAL2 MICB MKX MMP12 MMP19 MMP24 MMP9 MPZL3 MT-ATP8 MT-ND5 MT-ND6 MT1E MT2A MTHFD1L MTHFD2 MUC16 MUC4 MYC MYL2 MYOF NAV3 NCEH1 NCF1 NCF2 NCF4 NET1 NETO1 NKX3-1 NLRP1 NMU NNMT NOTCH2NLB NPY4R NQO1 NRG1 NRIP3 NUDT15 OLFML2A OSBPL10 OSMR OXTR PAM PAPPA PAPSS2 PARP4 PARVA PCDHGA8 PDCD1LG2 PDGFB PDIA5 PDP1 PDZK1 PEA15 PGBD5 PHLDB2 PIR PITPNC1 PITPNM2 PLA2G4C PLAC8 PLAU PLAUR PLCXD3 PLK3 PLP2 PMAIP1 PMP22 PNMA2 PNMT POU2F2 PPIAL4H PPP1R15A PPP1R2B PRSS23 PSAT1 PSMB8 PSMD4 PSORS1C1 PSTPIP2 PTGES PTPRN PTPRR PYGL PYROXD1 PZP RABGEF1 RAI2 RALB RAMP1 RAP1GAP2 RAP2B RARRES1 RCN1 RELB RFTN1 RGS20 RILP RIN1 RIOK3 RIPK1 RPS27L RRAD RRM2B RUNX1 RUNX2 S100A2 S100A3 S100A9 SAA1 SARS1 SCARF1 SCCPDH SCGB3A2 SEC14L2 SERPINA1 SERPINA3 SERPINB8 SERPINE1 SFN SGMS2 SGPP2 SH2B3 SHISA2 SHISA4 SLC16A3 SLC20A2 SLC25A16 SLC2A6 SLC30A2 SLC35G2 SLC43A1 SLC7A14 SLC7A7 SMCO3 SNAP29 SNTB1 SOX7 SP100 SP140 SP140L SPAG1 SPATA18 SPHK1 SPOCD1 SPP1 SQOR SQSTM1 SRPX2 STARD13 STEAP3 STK10 SYNJ2 SYTL2 SYTL5 TAC1 TAGLN TCF15 TFPI2 TGFA TGFB1 TGFB2 TGM2 THBS1 THSD1 THSD7A TIE1 TIPARP TLR6 TLR7 TM4SF1 TMEM178A TMEM43 TMEM63C TMEM87A TNF TNFRSF10C TNFRSF10D TNFRSF9 TNFSF15 TNFSF9 TNIP1 TP53INP2 TRIB3 TRIM16 TRIM22 TRIM47 TRIM55 TRNP1 TUBA1C TUBB3 TUBB6 TVP23C UACA UBASH3B UBE2J1 UFD1 ULBP1 UPP1 VAMP3 VAMP5 VCL VDR VGF VGLL3 VIM VSIR WARS1 WNT2B WNT7A XPNPEP1 YARS1 ZBED2 ZFP36 ZMAT3

Column: 12987_2022_377_MOESM2_ESM.xlsx-3D_vs_2D_DEGs-2D_enriched
Caption: were evaluated by comparison of bulk RNA sequencing of iBMECs in 3D microvessels and **2**  Additional file 2. Summary of bulk RNA-sequencing data
Genes (203): ABCA2 ABHD17B ADAM11 ADGRL1 ALPL ANGEL1 ANKRD16 ANKS6 ARHGAP33 ARHGEF25 ARK2C ARL6IP6 ASPNAT ASTN2 B4GALNT4 B4GAT1 BCAM BCL7A BCOR BMP7 BOC BRD3 C14orf132 C17orf75 CACHD1 CASKIN1 CASR CBX2 CCDC142 CDCA7 CERS4 CLCNKA CLCNKB COL26A1 COL2A1 CPT1C CTDSP2 CYYR1 DBP DENND2A DFFB DLG4 DLL1 DTX3 DVL2 E2F1 EBF4 EBLN2 EBPL EFNA5 EFS ENGASE ENO3 EPN3 ESPL1 FAM171A2 FAM89A FBN3 FBXO17 FGFR3 GAREM2 GAS1 GDF11 GEM GRIN3B GRTP1 GSTM2 GYG2 H1-3 HADH HIF3A HMGA2 HOXB4 HPN HSD11B1L HTRA1 IFT140 IGFBPL1 IGLON5 IGSF9 IL17D ING1 IRF2BPL IRX2 IRX5 ISYNA1 ITGA2B ITPRIPL1 JPH3 KANK1 KBTBD6 KBTBD7 KHDC4 KIF26A KLHL17 KLHL23 KREMEN1 KRT74 KYAT1 LMNTD2 LMO4 LRP4 MAPK15 MAST1 MED30 MGAT3 MSL1 NFATC4 NLGN2 NOTCH3 NOTUM NRARP NRTN NXPH3 OAZ2 OLFM2 OLFML2B OSGEPL1 PALM PAN2 PBX2 PCED1A PDXP PDZRN3 PELI2 PER3 PIANP PIF1 PIGV PIM2 PKNOX2 PLEKHG4B POGK PPARA PPP1R3B PRAP1 PRELP PROM2 PRRT2 PURG PYGO2 R3HDM2 RALGPS1 RARG RCSD1 RHPN1 RIMS4 RNF144A RNF44 RPS21 RUMY4 RXRA SALL2 SAMD11 SAP30L SCUBE3 SEMA3F SEMA4A SEMA4G SEMA6B SERPINF1 SIMC1 SIX5 SKIDA1 SLC22A17 SLC2A13 SNCA SOX12 SRGAP3 SYNGR1 SYT7 TBC1D2B TEF TESMIN TGIF2 TLCD5 TMCO6 TMEFF1 TMEM108 TMEM221 TMEM38A TMEM61 TMEM74 TNFRSF19 TP73 TRIL TRIM74 TSPOAP1 TUBB4A TUBGCP6 TYSND1 UBA7 UBE2L6 ULK2 UST VWA2 WASF3 ZBTB12 ZBTB39 ZBTB8B ZNF467 ZNF514 ZNF740

Column: 12987_2022_377_MOESM2_ESM.xlsx-Flow_vs_Static_DEGs-Flow_enriched
Caption: were evaluated by comparison of bulk RNA sequencing of iBMECs in 3D microvessels and **2**  Additional file 2. Summary of bulk RNA-sequencing data
Genes (83): ABHD11 ACP7 AKAP1 ANXA3 AVEN BICDL1 C6orf132 CASZ1 CDH5 CHRNB4 COQ2 CRYBG2 CX3CR1 CYB5R1 CYP26A1 DDAH1 DHCR24 DHCR7 EPGN EPPK1 ESRP2 ETS2 FAM124A FDFT1 FDPS FGF2 GBE1 GCH1 GCLM HRK ID4 KRTAP2-1 KRTAP2-3 LDLR LMOD1 MAPK4 MGLL MSRA MT1F MYO5C NFKB1 NOP16 NPTX1 NR5A2 ODC1 OTOF PAQR5 PCSK9 POP1 PPIF PTAFR PTGS2 RAI2 RBM3 RIC3 RNF223 RSRP1 RUBCN SAMD15 SCN2A SERPINB2 SH2D5 SH3RF2 SHISA9 SLAIN1 SLC10A4 SLC20A1 SLC20A2 SLC25A33 SLC39A14 SOWAHB SQLE ST14 TIPARP TMPRSS4 TRIP13 TRPC4 UNKL VIPR1 WDR77 WWC1 ZDHHC23 ZPR1

Column: 12987_2022_377_MOESM2_ESM.xlsx-Flow_vs_Static_DEGs-Static_enriched
Caption: were evaluated by comparison of bulk RNA sequencing of iBMECs in 3D microvessels and **2**  Additional file 2. Summary of bulk RNA-sequencing data
Genes (109): ACBD7 ADAM22 ADAMTS6 ADAMTSL2 ALDH3B2 ANKRD34B ARRDC4 ASPRV1 ATM ATP2A3 BMP5 BTN3A1 CACHD1 CACNA1D CCNG2 CDK14 CELSR2 CTNNA3 CXXC4 CYB5D1 DNALI1 DRP2 ELN ERP27 ETV1 FAM117B FGF11 FGF19 FOXO1 FREM1 GALM GJA1 GJB2 HCFC1R1 HIF3A HNMT HOXB4 IL7R KALRN KANK1 KCNN1 KCNT2 KIAA1217 KISS1R KLHDC9 KLHL24 LGI1 LMO4 MALT1 MAN1A1 MAP2K6 MASP1 MBD5 MCF2L MCHR1 MEST MTUS1 N4BP2L1 NFATC2 NMB NOS1AP NPHP1 NPNT NREP P2RX6 PCDH18 PCDHGB6 PCMTD1 PDE9A PER3 PLXDC2 PPARGC1A PPM1L PRKCG PRKN PSD3 RALGAPA2 RCSD1 RRAGB RYR2 SAMD11 SEMA6B SLC25A17 SOCS3 SP4 SPAG16 SPOPL SPRED1 SPRY1 ST6GAL1 STON1 SUFU SULT1C4 SYNDIG1 TBC1D5 TCF4 TM2D3 TMEM35A TMEM67 TMTC2 TNFSF15 TRIL UBA7 UBE2L6 XIAP YPEL1 ZFP30 ZFP92 ZNF737

Column: 12987_2022_377_MOESM2_ESM.xlsx-TNFa_vs_control_DEGs-TNFa_enriched
Caption: were evaluated by comparison of bulk RNA sequencing of iBMECs in 3D microvessels and **2**  Additional file 2. Summary of bulk RNA-sequencing data
Genes (136): ADAM19 ADAM8 ADAMTS9 ANKRD1 ARHGEF28 ATF3 B2M BCL3 BHLHE40 BIRC3 C3 CA8 CCL2 CCN2 CD44 CDC42EP2 CEACAM1 CFLAR CLDN4 CNTNAP2 COL4A1 COXFA4L3 CXCL16 DAPP1 DUSP10 DUSP4 DUSP5 EDN1 EFHD2 EMP1 ETS1 ETV4 F2RL1 FOSL1 FOSL2 FRMD6 GBP3 GFPT2 GLIPR1 HDAC9 HIVEP1 ICAM1 IER3 IFIH1 IFNGR1 IGFN1 IL23A IL4R INAVA INHBA IRAK2 IRF6 ITGA2 ITGAV ITGB3 ITGB6 JAG1 JUNB KLF4 KLF6 KREMEN2 KRT17 LAMB3 LAMC2 LAYN LIF LTB MAFF MICAL2 MMP9 NEK7 NFATC2 NFE2L3 NFKB1 NFKB2 NFKBIA NFKBIE NKX3-1 NPPB NR0B1 NUAK2 ODAPH OPTN OVOL1 OXTR P2RY6 PAPPA PDGFA PDGFB PGBD5 PIK3CD PLA2G4C PLAU PLAUR PLEKHF1 PMAIP1 PMEPA1 PSTPIP2 PTPRB PTX3 RELB RHOB RND1 RNF19A SDC4 SEMA7A SERPINE1 SFN SMAD3 SPOCD1 STING1 SYT14 TAP1 TAPBP TCIM TFPI2 TGFA TGFB1I1 TGM2 THBS1 TICAM1 TJP2 TM4SF1 TMEM265 TNF TNFAIP3 TNFRSF9 TNIP1 TRAF1 TRIM47 TUBB2A UGCG VGLL3 WNT10A WNT7A ZSWIM4

Column: 12987_2022_377_MOESM2_ESM.xlsx-TNFa_vs_control_DEGs-TNFa_depleted
Caption: were evaluated by comparison of bulk RNA sequencing of iBMECs in 3D microvessels and **2**  Additional file 2. Summary of bulk RNA-sequencing data
Genes (34): ADAMTS1 ADAMTSL4 BMP4 CCKBR COL2A1 CYP1A1 CYP26A1 CYP26B1 DACH1 DACT2 DLX3 EPHA7 FAT3 FGF9 GAS1 LAMA4 MDGA1 MPPED2 NR2F1 NTRK2 NXPH4 PDE11A PENK PIEZO2 RIPPLY3 RTL5 SLC16A10 SLC48A1 SLC8A1 SOX12 SPSB4 TP63 TRPV6 TSPYL2
